Paper: PMC6167371
Source: Rummagene, which extracts columns of genes from supplementary tables. Genes are given as human symbols even where the study used another organism, and not in the table's order.

Column: 41598_2018_32855_MOESM2_ESM.xlsx-Sheet1-Supplementary_Table_S1_The_comparison_of_differentially_expressed_genes_between_subtypes_of_LUSC_and_LUAD
Caption: expressed genes in each subtype were compared between LUSC and LUAD samples (Supplementary Table **S1**)  Supplementary Table S1
Genes (1944): NHLRC1, DEPDC1, TIMELESS, YEATS2, SERTAD4, DHRS11, CMAS, UCHL1, KRT13, NET1, RAB38, CDCA8, TBCCD1, MATN2, RAPGEFL1, BCAS4, ARHGAP32, FANCE, KIF1A, KLRG2, SLC25A5, FGFR2, OVOL1, CRB3, MSMO1, ASH2L, CDC6, CLEC2L, MRAP2, RRP7A, ATP5MC3, EDARADD, CDC42BPG, EPCAM, CIP2A, SPC24, SLC20A2, SDC1, SNRPD2, ACOT11, BEX3, WDHD1, EXOC6B, SFRP1, PCSK9, GCNT3, SH3RF2, MRPS28, DGCR6, LIN9, BRCA1, STPG1, NMD3, ATP5MJ, PSMC4, COXFA4L2, TK1, OLFM1, EIF4G1, MEA1, C1orf74, CST1, OCIAD2, PLPP2, SERPINB7, TMEM158, TMTC3, MRPS34, ZNF385C, MRPL58, FAM220A, HES1, TRIM7, F12, AMMECR1, IPPK, PCDH7, MALSU1, DBF4, TENM4, SEMA4B, GALNT6, PAFAH1B3, BAG4, TBX1, CENPA, SDR42E1, HSPD1, EPHB3, ZNF367, CACNA2D3, UQCRFS1, PLEKHG4B, DNAJB11, CDCA3, E2F8, PLEKHG6, RFC5, ERO1A, NGFR, PTDSS1, ELOB, DKC1, TNC, IRX6, POU2AF3, CBLC, DENND2C, TMPO, CXCL14, COX8A, FGFBP2, TRIM59, MCAT, RRM2, SPRR2D, FETUB, MCM5, GSTA1, PIGU, SCRN1, SLC33A2, CRIPT, HYLS1, WNT3, EIF5A, CKS2, ADAM23, CKMT1B, CCT2, MRPL42, IL1A, NPW, HOXA10, TMEM14A, CXCL8, RCC2, MMACHC, FSTL4, ALDH1L1, MELK, NDRG1, RBP1, MARK1, TENM2, YWHAG, ERCC6L, TRIM17, NTN1, CENPE, NEURL1, DOLPP1, PTN, NOP56, TACO1, TUSC3, SYPL1, CALML3, LARP6, GJB2, SKA1, LGR4, MTCL1, IL17RD, VBP1, BDH1, TMEM63C, SAC3D1, PPIF, RAN, BUB1B, CERS3, PARD3, ORC6, AKR1B15, CENPQ, IGSF3, RAC3, GCLC, NR0B1, CIMIP2A, CENPH, GMNN, C9orf40, SEMA3F, SORD, TMEM201, INSYN1, POLE2, C18orf54, SACK1G, HES2, NECTIN4, NCS1, TOP1MT, PKM, TMEM44, MZT1, AADAC, NHP2, FDFT1, ATP12A, CIT, CAD, ATP11B, DCTPP1, LRFN1, CDHR1, MIEN1, FNDC10, WDR53, POLD1, COX5B, NHERF1, RIMKLA, PRR19, PRODH, NDUFS5, HSP90AA1, ADORA2B, ULBP2, LSM4, ITFG2, TOMM40, ANKEF1, PITX1, PERP, KIF21A, PPP2R2C, SASS6, ACOT7, MED30, CCT5, CALB1, HSPB1, KIAA1549L, ARL4D, TBX18, TFDP2, NAALADL2, DCUN1D5, S100A7, A2ML1, TOP2A, TMTC1, ESCO2, KIAA0319, DHFR, CORO2A, EIF6, NPM3, ABCA12, IGF2, DPY30, PBK, RHNO1, FERMT1, GRHL3, VRK1, PPL, CYP4F11, DSC3, MRPS26, PEDS1, RAD21, WNT7B, PKP2, RFC2, ATAD2, USP5, GALNT14, ANLN, RNF212, ZNF74, MYB, PAQR4, PUF60, RHBDL2, LRRC1, SPTSSB, HOMER2, CEP72, WDR72, CSTB, ACP3, PGM2, GJB5, IGFL2, HSP90AB1, MCF2L2, SACK1F, FABP5, CIART, PHLDB3, CSTA, TRMT10C, ENO1, SAPCD2, CES1, PNCK, MARVELD3, SDHAF3, ADISSP, TIMM50, RCOR2, PCLAF, FOXM1, ATP5MF, SIX4, SLC4A11, OPA1, MAD2L1, CEP20, HSPBP1, HLTF, PSMB3, FAM169A, MAP1B, SACK1C, SLC7A5, GABRA3, ATP5F1B, CSE1L, KLK7, RPS7, CHCHD2, PPP1R13L, SLC28A3, PTCD1, SERPINB4, SLC39A4, UQCRH, TXNDC17, MDH2, RAET1L, BARX1, CYP26A1, DBNDD1, ADM2, EPN3, GJB6, DLX5, CDCA2, PSMD3, COL4A5, MAGEA4, CMBL, GRTP1, JAKMIP3, KRT16, TTC22, AP2M1, JPH1, TNNT2, MIF, EIF2B5, RTL8A, COL4A6, NUF2, PSCA, NFE2L2, CDIN1, FHIP1A, ENTPD3, XPO1, KREMEN1, HACD3, FLAD1, SOX6, PTPRF, ASPM, PSMB5, RPS5, PHKA1, ADM, UBE2T, LYLDT1, SPAG5, PRELID3B, PIMREG, KRT15, KRTDAP, PAX6, PNO1, SLC7A11, DYNC1I1, GIPC1, TMEM117, ENTREP3, ZNF711, COL11A1, PCLO, RDH10, CCNF, TCF19, SOD1, KRT14, HOXD9, RPL36A, RHOV, CYP2W1, CACYBP, RGMA, KCNK1, NIPAL4, PTK6, NXPH4, ARHGEF5, MRPS35, KNOP1, TPRG1, KLK6, RNF208, ALDH3A1, PRR7, MPLKIP, PA2G4, SLC29A4, EGFR, CMSS1, LRPPRC, ETFB, CYC1, AKR1B10, ATP6V1E2, ARHGEF16, ELMO3, F11R, SC5D, MCM6, BNC1, DMRT2, SLC7A8, CYP4F3, PFDN4, GSR, COLGALT2, TMEM97, PDCL3, DARS2, SUSD4, NTS, RYR1, SHMT2, ARHGEF4, CENPF, ACTL6A, SOX2, FSCN1, CAPN1, TECR, PSRC1, SOX4, MOCS3, LRP8, POLA1, AMOT, MAPK13, ALDOC, NDUFA9, GSTP1, TBC1D7, WDR76, MAP7, UQCRC1, PODXL2, NDUFAF8, KIF2C, DDX49, WNT3A, DDT, RPL35A, PLD1, TIPIN, TROAP, RPS19, CELSR3, MYC, LHFPL5, FIGNL1, MKI67, FANCI, RSPH9, KNL1, PLA2G3, PRIM2, CEP85, TSPYL5, GPRIN1, PROSER2, HMGCS1, HPRT1, POFUT1, ZP3, NTRK2, PGLYRP3, ELF3, ATP6V1B1, SLC52A3, TPI1, TNNT3, ANKRD22, RASAL1, FAM110A, NRARP, CEP15, CELSR2, ANXA8L1, SURF2, B3GALNT2, IGF2BP2, BUD31, S100A2, KLK8, DUSP9, NECTIN1, PHLDA3, CCNB1, PNLDC1, CXADR, NCBP2, RIT1, EXOSC5, PRICKLE3, FAXC, PAK1IP1, EPOP, ZBTB7C, LAD1, SPTB, CHMP4C, SMIM13, GSTO2, UPK1B, DROSHA, PSMD2, CCDC190, PRAME, B4GALT6, ME1, SPRR1B, SPRR2A, UBL4A, IL20RA, NPAS2, HOXC10, ZNF703, CDT1, HSPA1B, SLC39A6, DEK, RPP25, CYP2S1, NDUFB10, S100A7A, CXCL1, CNTNAP2, SIX1, HEY1, ASPH, TDRD5, CLDN4, LMO4, NUDT8, IGF2BP3, PPME1, NCCRP1, RFC3, SRPK1, STK26, GRB7, TACC3, PPFIA3, PTGES3, BCAP31, RPL39L, THOP1, ASPG, RFWD3, VANGL2, TUBG1, XRCC6, BANF1, NCAPG2, CENPN, EEF1A2, JAG1, MRPL51, RPP25L, ESPL1, ISG15, UGT8, BRIP1, SCUBE3, PSMG3, SPRYD4, TMEM116, KEAP1, CCDC86, EIF4A3, SACK1H, MYO5B, H2AZ1, SAMD12, C12orf75, GRHL1, SAE1, CARMIL3, CEP19, PSMD10, TPBG, PTHLH, GPR15LG, KLK11, SPINT1, CDCA5, KRT6B, TSPAN6, HSPA4L, PLP2, COX7B, SCN9A, PLCH2, PENK, COXFA4L3, LGR5, S100P, EVPL, GAL, METTL2A, AK4, CCNE2, TMPRSS11D, BCL7A, BZW2, FREM2, LGALS7, PFN2, RACGAP1, PC, LPAR3, EPHX3, ELAPOR1, GCLM, CDC25A, TESMIN, TNS4, PPIA, HDGF, RIPK4, CCT3, ZWILCH, PGAP1, L1CAM, STOML2, SLC27A4, TBL1XR1, AKR1C2, LRRC4, EMG1, ARPC1A, HMGB3, SOSTDC1, FUT3, DYNLT2B, WNT4, ARL4A, WDR62, PRPF19, PGRMC1, IL1RN, FADS1, PLA2R1, CCDC138, UBXN7, LRRC45, MMP10, RAB6B, L2HGDH, ARK2C, NDUFA8, KLF5, WDR4, MMP13, ARHGEF28, PCNA, MRPL13, IFI6, NAV1, CYSRT1, TARS1, ALDOA, ERCC2, TPRKB, S100A11, E2F7, KLHDC7B, TIMM10, COX6C, CLCA4, PSMD4, RAD54L, TBX6, TIMM8B, PGK1, SLC1A5, ENO2, MCCC1, LRP12, MDH1, RBM8A, NR2C2AP, USH1G, MGME1, ECT2, CHEK1, COX5A, TFB2M, HCAR2, TNFRSF18, CCDC51, CCNE1, CRYBG2, MLLT11, GSTA4, NSDHL, SOX21, KLHL13, RCCD1, HSPE1, VSNL1, OSBP2, POC1A, IL36G, IGF2BP1, UNG, KIFC1, MKRN3, PKP3, KRT80, PIK3CA, IFI27, ABHD17C, SPRR3, LMNB2, FAM3C, TFDP1, HAS3, POMC, RCC1, PDP2, VDAC2, NEFL, CLTB, MRGBP, RRS1, POLR2F, FYTTD1, CAPNS2, LRP11, RAD51AP1, TLCD3A, CLDN1, PSMA4, FZD7, GMCL1, CEP76, TICRR, PSAT1, CDC45, EFNA4, FUT2, METAP1, ZNHIT2, P3H4, PLK1, DDR1, PLEKHG4, SLC3A2, PPP1R14C, DKK1, TALDO1, DHCR7, BMAL2, NDUFS6, DHRS2, TUBA4A, DNMT3B, WDR43, TRPV4, GTF2IRD1, CNNM1, YARS2, MRPS30, KIAA1671, P2RY1, HS6ST1, IL20RB, TMEM40, ZNRF3, CENPI, RTP4, SACK1A, IMPA2, C1orf35, LSM5, G6PD, SRRM3, AMH, SMC4, ABCB6, RPP40, COQ3, COX6B1, MIS18A, SERPINB13, MRPL4, UGT1A7, BOLA1, NCAPD2, APOL1, ADAMTSL5, CA9, PTPN3, MPPED1, OLA1, ZNF639, MTHFD2, PRDX1, MRPS12, EXO1, PRPF4, LSG1, PCYT1A, NEMP1, CKAP2L, CENPP, C6orf141, TTK, GPC1, NOS2, SLC4A3, RPL35, PYCR1, CELSR1, JAKMIP2, DEFB1, HOXD13, GFM1, PDRG1, GRHL2, SLC6A15, FAM110C, ADH1C, SLITRK6, PIR, RBBP8, LRRC8A, F2RL2, UMPS, NDUFA6, TUBA1C, DLX6, CFAP20DC, LRRC8D, CITED4, THNSL1, DSC2, MRTO4, NUP205, GALNT3, SSRP1, DMRTA2, RPA3, PKP1, PRDM11, LDAF1, GGT6, PHB2, ESRP1, AURKB, RUVBL1, ALG3, KPNA4, NRN1, CCT7, PPP2R3B, FZD6, SLC9A2, SGPP2, HMGXB4, KRT10, TGM1, CENPM, YDJC, CDC42EP4, NCAPH, DGAT2, SNRPC, DTYMK, EDN2, MAGEA6, PSMG1, NDUFAB1, GPR87, BAIAP2L2, TCF20, CCT6A, TYSND1, PPP1R14B, RNASEH2A, RNF7, ETNK2, CEL, DSCC1, TOMM22, ALCAM, CCNB2, INAVA, TPX2, TATDN1, HAP1, FAM117B, RASSF9, TXN, PKMYT1, LRP4, KRT1, OGDHL, BORCS5, ABTB3, LY6K, RIOK1, TMEM141, CHTF18, FAM3B, ADH7, MCM8, HR, TNFSF10, EIF3B, CDH3, MDK, STC2, CKS1B, KCTD1, CHEK2, RTL10, RADX, MTFR2, CKMT1A, CYP2C18, WDR18, KIF15, SCIN, CLMB, ATP8B1, TPD52L1, NEK2, CHAF1A, H2BC12, UBE2V2, CHODL, USP31, EBP, ADGRF4, SCRIB, WNT10A, DSG3, TMEM38B, TMEM17, STMN1, PALB2, GPI, PHB1, SUV39H1, ILF2, TRIB3, IL36RN, HDHD5, SINHCAF, HMGA1, NUDT15, HROB, SOX9, PHGDH, CKAP5, UHRF1, EIF5A2, INCENP, PRDX2, PPP2R3A, SBK1, KRT5, BIK, DNAJC19, EZH2, GJB3, GCSH, RARG, SENP2, ASCL2, CCNA2, MAGOHB, CXCL10, EXOSC2, PLEKHG3, GMPS, FADS2, LSM7, DYNLT3, SYT7, GGCT, CPSF3, BAIAP2L1, CYCS, DUS4L, MZT2B, ITGB8, FADD, COX6A1, MRPS23, STRAP, E2F1, B4GALNT4, COCH, SOHLH1, AFF2, CSRP2, PFKP, NDUFB5, THOC3, FRMD6, PSMD14, ARTN, SPR, ALDH3B2, AURKA, PXMP2, PES1, NSG1, SLC44A5, GPT2, TIMM13, PROM2, CACNA1B, ALOX15, EFS, AACS, NUDT11, LSM1, SHISA2, ST6GALNAC2, PTPRZ1, NMU, S100A12, MPV17L, TPD52, PFDN2, CDH13, NGEF, GOT2, CASK, TMPRSS13, ERMP1, DPYSL4, TLCD1, PSPH, RFC4, KRT23, CA12, SMS, MMP12, KHDC1, ACAP2, LAGE3, MICALL1, KRT8, MRPS33, KRT6A, PHF5A, PAX9, CNTN1, ABCF3, MAPK6, CEBPG, SLC2A1, TXNRD1, CDH26, CDC20, SREBF2, HMCES, ENTPD2, CEP55, MYCL, KRT75, DACT2, PRSS22, CDKN2A, PRKAA2, HELLS, NME1-NME2, HCAR3, PLEK2, GABRE, TYMS, PPAT, MMS22L, NTAQ1, FAM20B, PCP4L1, CHST7, FAM222A, CHAF1B, ZNF750, GTSE1, FAT2, SNRPF, CSTF2, SNRPE, CASKIN1, TMEM54, DQX1, RBBP8NL, ANKRD35, MRPS18A, CIB2, MRPL37, BNIP3, CCDC150, LNX1, GEMIN6, TONSL, HOXD10, BRIX1, MTFP1, RHCG, HMGA2, PGD, SIX2, TMEM132A, PXYLP1, TFAP4, NME1, PGAM5, EPHA7, SSX2IP, SACK1D, PACSIN3, MRPL11, DNAH14, FKBPL, ZC3HAV1L, TSPAN5, P3H2, PDCD5, JPT1, TTLL12, CYB5R2, S100A9, BRI3BP, KCNE3, NHSL3, AP1M2, EFNB1, FST, WNT5A, CNFN, PRR15, SLC25A1, ATP1B3, FBN2, NETO2, TEDC2, ZFHX4, FBXO45, CD177, CAMSAP3, RMND5A, CHST9, OPLAH, OSGIN1, KIF23, C6orf15, LAMB3, C19orf33, UGT1A1, NUSAP1, SPTBN2, GDA, ZFP64, MET, HSPA2, CTPS1, CTSV, GGH, KPNA2, CABYR, C22orf23, CBX1, SHCBP1, AKR1C1, RNFT2, RNF187, PRRG4, SMO, FOLH1, FAM3D, CFAP251, PAK6, TBL1X, CCT4, NUDT1, KLK13, MAPK8IP2, TFAP2C, SMOC1, PNPLA4, NAA20, PHLDA2, EPB41L4B, MAGEF1, LY6E, ALYREF, LDHA, EMILIN3, USP39, MMAB, SNAI2, POMZP3, CDCA7L, TUBB2B, FOXE1, PIGX, PRSS12, ACAT2, PLK4, TUBB4B, BEX2, C20orf204, MRPL47, GLRX3, UCK2, LYPLA1, AIMP2, ALDH1A1, F2RL1, SBSN, HPCA, CDK1, E2F2, MTX2, PTGFRN, PRR11, IGFL1, AKR1C3, PRMT3, EPHB1, SWI5, PARL, SDK1, SPRR1A, ANAPC11, S100A8, MCM4, CBR3, CTU1, PLXNA1, PAK4, RNF43, FOXA1, DST, KLK10, PRIMA1, FBXO27, LRATD1, AMTN, POF1B, SNRPG, CHAC2, ATP1B1, PARPBP, TMEM237, HMGCR, TRIM2, BIRC5, KRTCAP3, SKA3, IFT70A, CDC25C, CCDC137, SMC2, CADM4, FBL, MLF1, PANX2, WEE1, BICD2, STIP1, RNF168, MRPL36, NCAPG, SDCBP2, BEND3, SACK1B, PGAP4, TMEM177, VMA21, DGKG, RTN4R, RYK, PRXL2A, SLIRP, FAM151A, CCDC34, GEMIN2, XRCC2, TGM3, GBP6, ABCC5, MRPS24, MANSC1, ATAD5, AP1S1, SNRPD1, FGFR3, PARP1, DIP2B, FAM111B, PTPN14, VANGL1, KCNG1, ERLIN2, LIG1, XPO5, ITGB4, BCAS1, BAALC, ANKRD13B, TRIM45, NUDT19, RNF26, USP46, CDK6, ABCA4, DDIAS, TBPL1, C1QTNF12, FDXR, ETV5, FZD10, STAP2, KIF4A, FGF12, PNPT1, REEP4, SLC6A8, PRKX, C1orf226, MRPS7, CENPK, UBALD2, YEATS4, GOLIM4, PSMD8, SLC16A1, UCN2, RANBP1, TMEM185B, TRIM16, PRIM1, TGFA, NT5DC3, ROMO1, NTF4, ATP23, GPX2, LARGE2, SNRPB, DUSP14, CCNA1, COX6B2, UBE2M, GAREM2, CRISPLD1, BYSL, HMMR, PDCD10, DSP, RMI1, HK2, TP63, KRT4, CEACAM5, RPL8, ELOVL6, POLR2I, PRKCI, NHS, PMAIP1, UGT1A10, NLE1, SERPINB3, NDC80, UGDH, GDAP1, GINS1, DCAF13, CDCA7, CNIH4, AHNAK2, MZT2A, C8orf33, NDUFB9, GPD2, GNA15, TFAP2A, RECQL4, SLCO1A2, FHOD3, FARSB, LSM2, SLC7A1, TMEM102, BARX2, XXYLT1, KRT18, POP7, BOLA3, GPC3, MME, LAMC2, CERS6, SIPA1L3, NMNAT3, RANGAP1, PARD6G, KIF18A, FEN1, IL22RA1, PCDH19, LYPD6B, NUP155, TUBB, TP53AIP1, MAP2, EPHB6, HRAS, ORC1, DIPK2A, LRRC58, IL1RAP, WDR12, TMPRSS11E, MELTF, FBXO5, RAD54B, MCM7, ATP5MC1, S100A3, PGLYRP4, PTGR1, NABP2, ZSCAN31, MRPL48, NRCAM, TOMM20, MAL2, MYNN, UQCC3, TPGS2, GABRP, MED20, ILDR1, DCUN1D1, UBE2S, GSTM3, KIAA1549, KRT17, ZNF771, FAM162A, H1-0, DDX11, SNAPC1, CABLES2, CLCN2, FXR1, A4GALT, UGT1A6, IQGAP3, XPR1, MRPL3, CSNK2A1, NUP93, AJUBA, HAT1, SEC61G, TSKU, RRM1, PRSS21, TWF1, SOX12, LY6D, CDK5R1, SLC49A4, CEP152, MED10, FRRS1, TUFT1, EHHADH, TMPRSS4, POLR2J, KIF11, TIGD5, KNSTRN, NCKAP1, H2AC25, ECE2, MAGEA11, PDCD2L, SNRPD3, HEBP2, FAM241B, FGFBP1, LRFN4, STON2, SMYD5, PANK1, LLPH, AP3B2, RTKN, SFXN1, PAIP1, TMEM106C, TMEM41A, ASIC1, GAPDH, SF3B6, B3GNT3, EIF3K, IGFBP3, IKBKG, SH2D5, CDC50B, EXOSC4, ADAMTS17, CCNO, ACKR3, IVL, XDH, GSDMC, C1QBP, HDAC2, MATCAP2, PRPS2, LRRC42, KMT5A, SOST, COL22A1, PERM1, SLC38A1, ADRA2C, BCL11A, GJA1, LDHB, ZWINT, FAM234B, POLR2H, SPOCK1, CALML5, MAP6D1, POLR2D, RAD51, SLC16A9, COL7A1, RSRC1, KLC3, KIF18B, ARHGEF19, RPL22L1, SLC51A, SERPINB11, FOXRED2, PRSS27, FAM43A, DIAPH3, IGSF9, VTCN1, ABHD11, SLC52A1, CRKL, PADI1, MCM3, IGSF11, GAMT, MLF2, TEX30, RNF217, EHF, CD9, RAB3B, BMP7, TNFSF9, MFN1, SRD5A1, DTL, JUP, HS6ST2, MAGEA3, KCNQ5, ADSS1, SMAGP, CBR1, RASSF6, TFRC, KREMEN2, DDTL, S1PR5, PGAM1, NQO1, CILK1, WNT9A, PPM1L, S100A14, LCLAT1, RCN2, FKBP4, LOXL4, MMP11, ODC1, GSTM4, PPIL1, NAXE, ABCC1, TSPO, DNA2, IDO1, CRABP2, PHLPP1, RAB5IF, PI3, ANO1, WASF1, POLA2, ELOC, TRMT6, RHBDL1, CDCA4, ERG28, LAMTOR4, LAYN, KIF14, ADD2, COL17A1, MRPS17, PLEKHA5, LAMA1, FOXN1, PINLYP, ERVMER34-1, NAA50, TMEM68, MUC20, NBPF3, ESPN, TRAIP, DRG1, SPINT2, TRA2B, CENPU, MRPS22, SPRR2E, IGF1R, GLTP, CLDN7, WIPF3, TRIM29, RUVBL2, LMNB1, COA3, RAMAC, PFKFB4, ANXA1, QSER1, TG, ADRA2B, IL1R2, C6orf132, BOP1, TOPBP1, IL12RB2, CHAC1, BLCAP, PLXNB3, PYCR3, KCNMB3, SERINC2, PPM1J, SELENOI, ASF1B, PLAGL2, GNAI1, DEPDC1B, ARL6IP6, ST14, EPPK1, IGFBP2, SLC22A23, EFNA3, PLA2G4A, CXCL9, PRRX2, MYH14, PAICS, GINS2, TACSTD2, SPC25, CLNS1A, CHRM3, MCM10, DAPL1, CLSTN1, HMBS, B3GNT5, SHROOM2, ITGA6, IRF6, HSD11B2, LRRC8E, POLD2, KIF20B, SESN3, SPINK5, GJB4, TRIM28, PRNP, KDF1, GPC2, MAP3K13, C17orf75, AIFM3, AMER1, DVL3, NRG1, MSI1, TRIP13, PTPRH, OVOL2, HOMEZ, NMB, MEX3A, PUS7, RAE1, DLG5, DNAJB1, ETV4, LGALS7B, SLC15A1, SLC25A10, S100A16, BUB1, SNRNP25, CHCHD5, U2SURP, FXYD3, MTERF1, MRPL21, CLTCL1, POLE, HTATIP2, TMPRSS11A, DLK2, GINS3, ADGRG1, LSR, BLM, TP73, MRPL12, GINS4, TIMM8A, C5orf22, SARS2, STIL, PRKDC, COX7A2, SIPA1L2, STYK1, SLC1A4, SYT1, FAAP24, CENPW, DHRS13, GLRX5, CLDN8, SPP1, MAP3K21, CBS, PTGES, EGLN3, AHCY, CKAP2, MAP7D2, CDKN3, MNAT1, XPOT, APOBEC3B, DSG2, TINCR, METTL27, CHML, GRIN2D, WNK2, YRDC, TNNT1, PTTG1, SOX15, VSIG10L, CLCA2, MACROH2A2, PLAG1, OIP5, PAK1, SULT2B1, MFAP5, LTBR, HES6, NIPAL1, ZNF185, MSRB1, PGBD5, PITPNM3, DLGAP5, SIAH2, MSH2, MRPL24, NELL2, JAG2, PADI3, B4GALT4, SLC25A33, PRC1, HSD17B10, NDRG4, MIX23, RMI2, RAB25, CCND1, CDCP1, SOWAHC, GNG4, SPAST, ZIC2, NDC1, CCDC85C, SKP2, MRPL15, PRMT5, SGO2, DYNC2I2, NUP37, KRT6C, H2AX, REEP6, ABCA13, CD109, CENPL, AGRN, CLSPN, POLQ, HJURP, CDH1, TCHH, KIF7, MEX3D, H4C8, NIPSNAP1, NXT1, TTF2, IARS2, LTB4R, FJX1, CBX2, GPR161, SLC35G1, HOOK1, LAPTM4B, RHOD, XTBD1, SIM2, ACP7, PSMD11, POLR3K, BRME1, B4GALNT3, RAB40B, UBE2C, LAMA3, TM7SF2, KIF20A, MVK, MYO19, MYBL2, CALB2, EIF4EBP1, KIF3C, SERPINB2, SQLE, EHBP1, RYR3, CPA4, UBA2, ARHGAP11A, WNT11, DLG1, LYPD3, MED12L, CDH24, MRPL19, NLRP2, RPS21, STMP1, GCAT, FOXQ1, SLC2A12, SERPINB5, MROH6, DMKN, ZNF322, COA6, ESRP2, MCM2, OTX1, IRX4, RBL1, GID8, SFN, KRT19, CCNQ, EYA2, PPFIA4, YWHAZ, P2RY2, SUV39H2, YWHAQ

Column: 41598_2018_32855_MOESM2_ESM.xlsx-Sheet1-Unnamed_1
Caption: expressed genes in each subtype were compared between LUSC and LUAD samples (Supplementary Table **S1**)  Supplementary Table S1
Genes (1421): KANK3, GLYCTK, MLKL, FBXL7, TAMALIN, HID1, SUSD2, CITED2, FILIP1, SAA2, CLEC14A, HLA-DQA2, ELMO1, CREB3L1, LDLRAD4, PLCL2, TCF21, CD1D, ITK, RHOJ, CD55, PAMR1, CACNA1D, PARVG, GIMAP8, PKIG, HIC1, CYTIP, MRC1, SEMA6B, NAPSA, CD5, CYYR1, MMP7, TNNC1, ITGAM, NR4A1, SPATA32, PCED1B, CR1, CASP10, DUSP1, ITGAL, HLA-DPB1, PTH1R, TXNDC11, GPX3, CD53, IGLL5, PDGFRB, PHLDB1, SFXN3, PLA2G2A, LCK, DOCK4, CFP, TPP1, RNASE6, NPDC1, SPOCK2, ATP8A1, ZNF331, STARD9, IGDCC4, COL13A1, GRK5, DOCK8, FCN3, EMCN, CDH11, DAPK1, SLC11A1, OTULINL, TDO2, NCOR2, ACSL5, ABI3, PRKCQ, LATS2, FCMR, NLRP1, ERP27, SMAP2, CIMIP1, ADAM33, TMEM243, CXCL2, IL18R1, PON3, F13A1, FNBP1, RAB20, C16orf89, HLA-DMA, STAT5A, CYP27B1, CORO1A, CSF1R, TNFRSF14, DUOX1, CHRDL2, SLC41A2, CELF2, FOLR2, EMB, ABCA10, NNMT, TSC22D3, PGM5, NTN4, SLAMF8, GRAMD1B, CISH, NCF4, UNC13B, PALD1, PLA2G4C, ACCS, ACE, CTSL, AGER, SEMA3G, SYNE1, ARHGEF15, DES, ME3, RTKN2, UBXN10, CCR2, RFTN1, EVI2B, KCNJ15, MAP3K3, MAPRE2, CHST11, ST6GAL1, ERN1, JCAD, LIF, MCOLN2, GBGT1, SLC46A3, PIK3R6, DISP1, DRAM1, CACNA1C, FAM20A, IRAK3, TMEM176B, GIMAP7, CLEC10A, PLK3, CPA3, SH2D1A, IFNAR2, CAMK4, ARHGEF2, TEK, IGF1, CD34, CD96, IGIP, AGR3, P2RY13, RNASE1, LRRC25, EPOR, PLCG2, ETS1, RASGRP3, HP, SH3KBP1, PDE4B, LILRB4, CLMP, UNC5C, TMEM74B, ZEB1, MICAL1, SNED1, SDC3, MTERF4, SAMSN1, FLI1, CHRD, NR2F1, CD79B, FAXDC2, TNS1, BTK, CEP126, CCDC68, IRAG1, CFLAR, PDE3B, PAG1, FCRLA, KIF13B, CD22, ARHGAP9, LPXN, CD248, JAK3, RFLNA, SLC26A4, SGMS2, SH3BP5, CRACDL, ARHGAP25, CCL4, EGR3, LMO2, SFTPD, VNN2, RNF166, THEMIS2, NCF2, CST7, TSPYL2, CYFIP2, FERMT3, CPAMD8, TLR8, GASK1B, TGM2, TNFRSF1B, ITGB2, ICAM1, MRAS, PTAFR, ENTPD1, HSD11B1, GPR146, PEAR1, PTGDS, SSC5D, CLIC5, RASL12, LAPTM5, TAS1R3, PDE4D, CLK1, TENT5C, OSCAR, PTP4A3, STX7, ADAMTS1, KCNJ5, PHACTR1, F8, ZBP1, SEMA3B, SMAD6, KAT2B, POU6F1, ARHGAP15, TSPAN12, KLF9, PLCB2, ITGBL1, PRR15L, RIN3, IL10RA, GPR162, CCL3, SLC39A8, HLA-DQB1, CSRNP1, CCDC152, PLXND1, LAT2, ADA2, TBC1D10C, PLXDC2, HECW2, TIMP2, TRAF1, RFX3, EVI2A, GLT8D2, PRDM16, ARHGAP44, DGKD, AMT, RRAD, DENND2A, RND1, CCN1, RAPGEF3, TIPE2, PLAGL1, SLC44A4, OLFML1, CCDC40, IL3RA, NOD1, FNIP2, LIPG, MSR1, KCNMA1, EDNRA, CADPS2, SLC26A9, COX7A1, FOXP1, MBIP, MAP4K1, SIGLEC10, WIPF1, VAV1, RAI2, ARMCX4, MYO15B, PREX2, DPEP2, CD3D, ARHGAP30, CARMIL2, MUC1, DACT3, P2RX1, APOC1, KLRB1, GK, PAX5, HBA2, IQGAP2, SRGN, PEBP4, FCRL2, ECSCR, LIPA, ASAH1, CCR1, RAPGEF2, ORM1, EVL, KCNQ1, C1QB, SLC16A10, CD4, PTGIR, CD33, MUC5B, CCL2, C1orf116, ATP8B2, FGR, SGIP1, CCN5, SLC7A2, ADAMTS10, NICN1, PRKCB, HDC, CD302, RASGRP2, S1PR1, RGS4, TNS3, C2, PLEKHH2, IL33R, PDCD1, CD247, SCNN1G, HEG1, ATP13A4, BHLHE41, CTSH, ABCC6, SELP, HSH2D, ABR, HLA-DQA1, SAA1, CGNL1, VSTM4, PPP1R16B, UBE2J1, LRRC32, SYNPO, TLR7, ST3GAL5, BICC1, RFLNB, ICAM2, TFEC, ITGA8, CFI, BCL6B, SLC22A3, CFAP100, ADAM28, C16orf54, ABCA3, GIPR, IL6R, DEPP1, SCARF2, MS4A1, FUCA1, PLVAP, SETDB2, ZAP70, SLC1A1, SLIT3, NCF1, ADGRL4, C12orf60, PAPSS2, AQP9, NOS3, CTSO, SIT1, USHBP1, KCNK5, MYRF, FGD4, MS4A6A, SLC9A5, CXCL3, PDE2A, DAAM2, TYROBP, RUNX1T1, CD3E, CYP4V2, FOS, SCARF1, DDX3Y, PEAK1, ZFYVE28, CLEC2D, CD6, SPNS2, ITPR1, FYB1, FMN1, STEAP4, CD48, SPTLC3, ADGRD1, SLAMF7, CPQ, CPVL, FLVCR2, EDNRB, ENAM, PLA2G7, TBX2, CMKLR1, PARP8, TNFAIP6, AP1S2, SP140, CEP112, NEXN, MGLL, CNRIP1, MYO1F, ZNF154, CLIC2, LTK, IGFBP7, GADD45B, KLF6, OLR1, SNX20, APBB2, PREX1, HHIP, RNF122, CLDN18, CD8A, RAPGEF4, STARD13, SNRK, CYRIA, SLCO2B1, FRZB, CTSS, TMEM156, HPN, DPEP1, PLA2G2D, ECM2, PALM3, CD3G, SERPINA1, NINJ2, CD69, ANXA6, SECISBP2L, VIM, RGL1, EPAS1, IQSEC1, SCN1B, WFDC1, LYL1, COL6A5, DNAH5, RIPOR2, VIPR1, RFX2, SVEP1, FCGR1A, GFPT2, RASGRP1, SPAG8, ARHGAP45, DPYSL2, RASSF4, AHCYL2, MS4A7, CAPN3, HLA-DRB1, TSPAN32, SLC8A1, KCNJ8, TOX2, GIMAP4, IFITM2, UNC5CL, NRROS, APOL3, SLFN11, SHROOM4, RILP, NLRC3, PLPP3, PTPRM, SEC31B, APOE, WSB1, DNAH1, MMP2, ZMYND10, EBF1, PSTPIP1, MLPH, TREM2, CCRL2, C5AR1, ANGPT1, C1orf167, IL2RA, HMCN2, CFB, MEI1, SLC43A2, LILRA6, ESYT3, AOC3, CLEC12A, PLEKHB1, DOK3, APOBR, CTC1, FPR1, SERPING1, BATF3, MRGPRF, PMP22, APLNR, ALOX5, ADAMTSL4, ZNF671, ENPP2, SPON1, EXD3, TLR2, KLF2, HSD17B6, IL1R1, TMEM100, TRPC6, DENND3, DPT, TAL1, MFSD2A, ARHGEF17, SOX7, GAB3, FCN1, MGP, PTPN7, TMEM273, SOD3, CD19, VASN, RBPMS, PPP1R1B, TRANK1, USP9Y, CNN1, MAP3K8, PODN, ACTA2, SYTL3, CBFA2T3, CXCR4, FOSB, LIMS2, VEGFD, DRC8, TCIM, BIRC7, IL16, DAPK2, GYPC, ENTREP1, LY86, C5orf58, CSGALNACT2, ACSS3, TRAF3IP3, MFNG, COL4A4, PLAC9, SLAMF6, NPC2, ITGA4, RCAN2, HTRA4, EVA1A, LST1, SCTR, CBX7, DYSF, NR1H3, CEP85L, FCRL5, CCDC80, PTGIS, CRTAC1, SHC2, TNFSF13, SLA, INPP5D, MAP3K14, CD86, CD163, SLC49A3, OGT, PAPLN, CCDC69, SIGLEC1, FGF7, SYT15, STK33, RASIP1, ARHGAP31, CPNE5, KCNQ3, ACP5, ITGAX, RAC2, SOD2, CACNA1H, SMPDL3B, NKX2-1, MOXD1, MEF2C, HLA-DPA1, TNXB, FGD3, HVCN1, CDH5, FCGRT, PLSCR4, ENG, PARP15, MITF, SPN, SLC16A2, SCGB3A2, SFTPA1, PID1, STK10, GDF15, SCGB1A1, RBP5, SASH3, CPM, ACACB, SLC43A3, MS4A4A, RGS2, ADCY4, DAB2, GPRASP1, POU2F2, BPIFB1, TMEM255B, GJA4, KRT7, HSPB6, CTSZ, PLXNC1, CD163L1, SFTPB, GNG11, LUM, DLC1, NRGN, DPYD, CARD8, GPRIN3, GIMAP6, TBC1D2B, ARHGAP29, VNN1, FNDC3A, FCGR2C, KIAA0040, ELAPOR2, CRIP2, ABCA8, LGMN, DOCK10, FGD2, IL7R, MACROD2, AZGP1, ROBO4, NES, CILP, HLX, COL6A3, RHOH, SLCO2A1, INPP5B, LTBP2, SFTPC, KLHL6, HSPA12B, PRELP, SNX25, RGS11, ARRDC3, SH2D3C, HOXA5, MOCS1, CFH, AHI1, ACOX2, CSF3R, SH3RF3, GPR34, ICAM3, LTF, JAML, NIBAN3, UNC13D, TMEM176A, PTPN22, WAS, DLG2, SPI1, PARM1, CCR7, DERL3, ITGA1, BIRC3, OLFML3, RGS5, MYLK, TNFSF14, GJA5, TMEM119, KCNK3, LSAMP, THBS1, TCF7, RASGRF1, PLTP, ADAMTS9, ADGRG5, EMILIN1, ASPN, CAPN8, TNIP3, LAMC3, C3AR1, CRACR2B, LRRC46, TMT1A, ARMH1, ANKRD44, RGCC, C2CD4B, DMXL2, RPS6KA2, TSPAN4, FAM184A, FKBP11, STAMBPL1, GPR4, PDZRN3, DENND1C, FMOD, BNC2, CHRDL1, RAMP3, NCKAP1L, VSIG4, GAS7, NOVA2, VWA3A, COX4I2, FGL2, GIMAP5, RARRES2, KANK2, LRRK2, LRRC36, SIGLEC9, COLQ, QPRT, FCER1G, SPATA6, CHI3L1, BTBD19, ANK2, AK1, NR4A2, SCN7A, PDE8B, DLL4, FAM241A, BTN2A2, NABP1, RGS3, GPIHBP1, TTN, CTSK, C4A, BTG2, CSF3, SCIMP, ZMAT1, PLIN5, SIRPB1, ALDH3B1, SFRP4, LIMD1, FGF14, DDR2, JCHAIN, CIITA, PTCH2, LGI4, ERG, SIGLEC7, PTPRC, CD28, CD84, SFTPA2, ALPK3, GAB2, TMEM163, SLC34A2, RHOBTB2, PRAM1, KCND3, CCDC102B, LIMCH1, FOXF1, RAB17, CPXM1, EXOC3L1, MARCO, CALCRL, HS3ST2, GNG7, HIVEP3, LYVE1, MAN1A1, HPGD, HLA-DMB, HLA-DRA, PILRA, GFI1, IL2RG, COL14A1, RAMP2, AFAP1L1, SOCS3, FMO2, ATP11A, DUSP6, TPPP3, SNAI1, G0S2, RASSF2, ADGRE2, GLRX, BTNL9, SNX30, NHERF2, LMOD1, GSAP, N4BP2L1, HK3, CYP4B1, RARA, STK17B, LPCAT1, SH3BGRL, SNTB1, TTLL3, HEYL, CLDN5, IRF8, LMTK1, P2RX5, SELENBP1, NFATC2, TMC8, LAMP3, RCSD1, PODXL, HMOX1, PRKG1, IL12RB1, KDM5D, RASA3, CD300E, RHOU, COL8A1, FOLR1, DNAAF1, STARD8, MAN1C1, SLC26A11, CHI3L2, ROS1, GXYLT2, SFTA2, COLEC12, HERPUD1, ADHFE1, ARHGDIB, CRIP1, SLC25A27, NDNF, PRICKLE2, CD38, C3, ST8SIA4, TRPV2, ABCA9, RAB42, PIP5K1B, FCGR2A, LMO3, SLC25A45, PCDH17, GLIPR2, CYP27A1, CADM1, FAT4, RASGRF2, RSPH1, TGFBR2, CD36, CORO7, AKAP13, GDPD5, ALDH2, MPP1, TESC, ALOX15B, S1PR2, POU2AF1, OSM, RYR2, SELL, ARHGEF6, SELENOP, DNAJC18, GPR132, INMT, CABLES1, C11orf21, DLG4, VWF, GRAP, FABP3, CYBRD1, PROS1, ITGA9, SERPINB9, KCNE4, SFMBT2, MSRA, CADM3, SAMD4A, PTGS2, SLC4A4, GNG2, CXCL12, PIK3CG, SLC18A2, LRP2, APBB1IP, ACAP1, CD93, GEM, C7, HGF, IFFO1, ARHGAP4, AKNA, ALPL, TLE2, PPM1M, TLR4, COL6A6, UTRN, PRR29, RASGEF1B, LEPR, ADAP2, HNMT, HIGD1B, C1orf162, HLA-DQB2, C1QC, HAVCR2, COL3A1, MMP19, TIE1, GPSM3, CLK4, DIPK2B, BLK, DENND2D, SDCBP, ZC3H12D, IL6, GATA2, FRY, TFPI, OSR1, LCP2, PNPLA7, ADARB1, PDE3A, RGL3, CTSE, TM6SF1, VEPH1, SIAE, PTPN21, FLRT3, BMF, CD52, PRDM6, FES, PLIN4, SLC22A31, TAGAP, PLEK, PDE4C, PATL2, HLA-DRB5, BANK1, STX11, LRMDA, BTN3A1, CDH23, CD300LF, LCNL1, RAB37, ARAP3, PIGR, PRRT2, STAB1, FZD4, PGC, GATA6, NPR1, AQP4, ITGA10, CYB5A, MCTP1, STAT4, SMPDL3A, NR4A3, EFCC1, LGI2, SPRY1, PLEKHO2, RAB8B, CACNA2D2, SPARCL1, RTL5, TNS2, RGS1, PGGHG, LAMA2, SELE, ABI3BP, SAXO4, ZMYND15, CCL19, TMEM86A, DDAH1, GAS6, MYO1G, GIMAP1, FLT4, FBLN5, SLC40A1, LPL, PIM2, DNALI1, GGTA1, ADAMTS16, FYN, RASAL3, CALCOCO1, FOXA2, FLNC, CD83, SPATA13, NOSTRIN, ZNF521, RNF125, ADORA3, FAM107A, FAM167B, LDB2, ACKR1, WDFY4, HLA-DOA, FCGR2B, CD79A, ANKRD28, ROBO2, A2M, ADAMTSL3, EGFL7, CPED1, GMFG, RAB27A, MZB1, CCDC17, MPEG1, ATOH8, SIDT1, LIFR, PDE4DIP, CD68, PDLIM2, BIN2, LAMA4, APBB1, FHAD1, ATP10A, ITGB7, TREH, SPATA18, PPP1R14A, ZNF385B, FCRL3, AQP1, TMPRSS2, EFEMP2, FHL1, LMCD1, ITGA7, PTPRN2, RIC3, ADAMTS4, NOTCH4, RGS16, PER1, TESPA1, CXCR6, CDHR3, APOLD1, SOCS2, MNDA, ADRA2A, HLA-DOB, RNF5, SLC16A6, KIF21B, LAIR1, RBMS3, DNAH3, ADH1B, PDK4, FDCSP, DPP4, LILRB3, ABLIM3, TNFRSF17, TNFSF12, TBX4, IKZF1, ABCA1, DMBT1, CPEB4, LMO7, GUCY1A2, CYP1B1, ANTXR2, PDLIM3, CERKL, MTHFR, TXNDC5, SHE, SHANK3, HYAL2, CPLX1, EDEM1, TP53INP1, SYNE3, CSGALNACT1, TMC5, C11orf96, LYZ, ARHGEF1, CRISPLD2, TMEM125, CIMAP3, CD74, CYTH4, MMRN1, IL33, AASS, SH2B3, ELN, CR2, FMNL1, ITIH5, PKNOX2, KNDC1, GLCCI1, BDH2, MEDAG, KCNN3, CCR5, LILRB2, ZCCHC24, NEK3, PPM1K, PIEZO2, ARRB2, FCHO2, VSIG2, LHFPL6, CFAP69, IL6ST, IQCN, CSF2RB, MXRA8, CD14, ATG16L2, PTPRB, ZEB2, KCNA3, COBL, PDE1B, UBA7, ADGRF5, C4BPA, SORBS2, PHYHD1, MMRN2, ARRB1, GPRC5A, HMCN1, CAV1, EIF4E3, SDS, LRP2BP, GRAP2, STS, CSF2RA, GPRIN2, CLEC4E, SLC29A3, SORBS1, SLC17A9, RASSF3, AKAP12, TRIM22, LGALS2, TTC21A, CD2, JAM3, CCDC200, TMEM106A, CEMIP2, WNT2, ANPEP, TLDC2, DRC3, BMP5, CFAP221, MICAL2, CNTNAP1, C5, LHFPL2, ESAM, CLEC3B, FGG, LILRB1, LCP1, NFASC, CD37, ARHGAP40, FPR3, SPARC, SLC16A4, VASH1, SCN4B, SELPLG, ADAMTSL2, TMEM204, MFAP4, PCDH12, SFRP2, CD180, MAOB, PTPRE, IRF4, DOK2, NFAM1, CCM2L, SOX18, COL4A3, KCNAB2, CYBB, RORC, S1PR4, CILP2, MYADM, SAMHD1, CFTR, DOCK2, ACVRL1, TBX5, KCTD12, LAX1, PRX, DOCK11, SLC2A3, FAM107B, PIK3R5, FMO5, CD27, HSD17B11, PIK3AP1, FAM78A, C4B, DCLK2, PLA2G4E, TBXAS1, WWC2, LILRB5, C1QA, CHIT1, SLAMF1, ODAD1, SLC7A7, SPAG4, PALMD, TNFSF13B, IFI30, JAM2, ABCA6, FGFR4, LY9, TLR10, FGD5, ZNF662, CFAP70, ARHGAP18, XBP1, HAS2, ADPRH, ABCC9, IGSF6, GRAMD2A, BTN3A3, MYCT1, GIMAP2, DCHS1, SUSD3, AIF1, FERMT2, VGLL3, FBP1, GZMK, ZFP36, GPR183, LRRC17, CFD, SCGB3A1, GIPC3, WTIP, CTSW, ATP2A3, MCAM, ITM2A, DCN, STX2, AMY2B, MGAT4A, CCL18, LCAT, KDR, SULT1C2, ADAM19

Column: 41598_2018_32855_MOESM2_ESM.xlsx-Sheet1-Unnamed_2
Caption: expressed genes in each subtype were compared between LUSC and LUAD samples (Supplementary Table **S1**)  Supplementary Table S1
Genes (85): AQP5, C1orf116, HPGD, IGSF9B, HGD, GRB14, TMEM163, KCNK5, PCSK1N, ARSL, NKX2-1, ICAM5, ST3GAL5, SPINK1, HABP2, PTPN13, HYDIN, CIT, ZDHHC11B, TM4SF4, MUC5B, GLB1L3, CDKL2, ZDHHC11, CPB2, TMEM59L, SCGB3A1, ACHE, SLC44A5, AMY2B, COL9A2, AQP3, SHISA3, KIF12, NRAP, PON3, MAPK15, PCDH20, RAP1GAP, CRLF1, CLDN2, BHMT2, BAMBI, SPINK5, SLC22A31, SFTA2, IRX5, SHH, LMO3, BMP3, GABRP, PALM3, TFPI2, CD207, PANX2, MLPH, PGGHG, PKHD1, CDHR3, LGSN, ZNF385B, C16orf89, ARHGAP40, CACNB1, ATP13A4, MUC6, PIP5KL1, RASD1, SLC6A3, CAPN8, MS4A15, ITPKA, TDRD10, HOXD1, BNIPL, PGC, MUC5AC, HSD17B2, ERN2, SLC1A7, PRICKLE4, EEF1A2, C4BPB, LMNTD2, CABYR

Column: 41598_2018_32855_MOESM2_ESM.xlsx-Sheet1-Unnamed_3
Caption: expressed genes in each subtype were compared between LUSC and LUAD samples (Supplementary Table **S1**)  Supplementary Table S1
Genes (122): LOX, RARRES2, GBP5, COL5A2, TDO2, COL1A2, FPR1, CCDC80, CD109, IGF1, FAT2, ADAMDEC1, TF, EPB41L3, IGLL5, SULF1, INHBA, LOXL2, COL6A3, SEMA6B, COL11A1, PI15, KRT17, ALDH1L2, NR4A3, PDPN, MMP2, SULF2, S100A2, POU2AF1, AQP9, ITGA5, MZB1, PDE3A, SOX2, HBA2, ANGPTL4, OLFM4, HBB, EGR3, FCRL5, FN1, SERPINE2, COL3A1, EMILIN1, NAMPT, CACNA2D1, TIMP1, MMP12, FNDC1, PLOD2, CXCL8, CCN4, KRT16, GREM1, HCAR2, COXFA4L3, TENM3, SLC16A1, WNT2, MSC, GFPT2, COL12A1, DERL3, S100A9, SFRP2, MYBL2, MXRA5, PRDM1, MEDAG, HILPDA, IL6, RGS4, TFF3, GAS1, ALDH3B2, MMP1, ADAM12, TUBB2B, PLA2G2D, FOSL1, CDH13, STC1, DDIT4, ADAMTS12, SERPINE1, PAX9, SLC2A5, IL1B, SPOCK1, LAX1, CD300E, SPOCD1, IGFBP5, SIRPB1, CILP, S100A8, CXCL5, CSTA, POSTN, MUC16, THBS2, PIM2, GPC6, CEMIP, LOC102724971, CLMP, COL1A1, FLNC, RARRES1, PRR15, LRRC15, GJB2, SLC2A3, FCGR3B, CD248, GZMB, EGLN3, ADAMTS16, ADAMTS5, LYPD3, SLAMF7
